Paper: PMC5310860
Source: Rummagene, which extracts columns of genes from supplementary tables. Genes are given as human symbols even where the study used another organism, and not in the table's order.

Column: pone.0166875.s002.xls-Tabelle1-Gene_symbol; pone.0166875.s002.xls-Tabelle1-Gene_symbol_1
Caption: mice could have several corresponding ortholog peptides in humans and vice versa (Table 2, **S2 Table**)  Ortholog peptides identified in mice and humans.The superscripted numbers represent sequences that have several ortholog in either mice or humans. In bold are the ortholog sequences.(XLS)  Click here for additional data file
Genes (5): COL1A1 COL1A2 COL3A1 COL5A2 UMOD
